Paper: PMC5754913
Source: Rummagene, which extracts columns of genes from supplementary tables. Genes are given as human symbols even where the study used another organism, and not in the table's order.

Column: ol-14-06-6724.nxml--Gene
Caption: a calculated threshold adapting to GSE9348, so the sensibility and specificity was very high (**Table I**)  Survival related DEGs by univariable cox proportional hazards regression analysisMYCSQRDLSHMT2PDE6AUGDHPTPRHPPP2R3AHSPH1NR5A2TRIP13CPMDUSP14RCL1ETV4SEMA6DHOMER1CCND1METTL7AMETCWH43DHRS11UGP2SLC22A18AS
Genes (22): ENOX2, NPY, TST, ASPA, HSD11B2, GUCA2B, PTGDR, ETFDH, LGI1, RNASEH2A, SCN9A, SMPDL3A, CA7, ABCG2, DENND2A, PRPF4, HSD17B11, P2RY1, TMEM9B, SCGN, ADGRL3, GALNT6

Column: ol-14-06-6724.nxml--Gene_1
Genes (22): DHRS11, UGP2, TRIP13, UGDH, TMT1A, PDE6A, SEMA6D, CCND1, CPM, SHMT2, DUSP14, ETV4, PPP2R3A, PTPRH, HOMER1, MYC, SQOR, NR5A2, HSPH1, CWH43, MET, RCL1
